Paper: PMC5556071
Gene lists read by software from the paper's tables and supplementary files (Rummagene). Names were converted to human gene symbols, whatever the organism studied; row order is not kept.

Column: 41467_2017_221_MOESM3_ESM.xlsx-Supplementary_Data_2-Unnamed_1
Caption: protein expression were assessed in CEM cells using quantitative nano-LC tandem MS (nLC-MS/MS) (Fig. **2**)  Supplementary Data 2
Genes (1705): AAAS, AAK1, AARS1, AARSD1, ABCD3, ABCE1, ABCF1, ABCF2, ABHD10, ABHD14B, ACAA1, ACAA2, ACAD9, ACADM, ACADVL, ACAP1, ACAT1, ACIN1, ACLY, ACO1, ACO2, ACOT7, ACOX1, ACP1, ACSL3, ACSS1, ACTA1, ACTA2, ACTC1, ACTG1, ACTG2, ACTL6A, ACTN4, ACTR2, ACTR3, ADA, ADAM10, ADAR, ADD1, ADH5, ADNP, ADRM1, ADSL, ADSS2, AGAP2, AGK, AGPS, AHCTF1, AHCY, AHCYL1, AHSA1, AIFM1, AIMP1, AIMP2, AIP, AK2, AKR1A1, AKR1B1, AKR7A2, ALAD, ALDH16A1, ALDH18A1, ALDH4A1, ALDH5A1, ALDOA, ALDOC, ALYREF, AMPD2, ANAPC7, ANP32E, ANXA1, ANXA11, ANXA2, ANXA4, ANXA5, ANXA6, ANXA7, AP1B1, AP1G1, AP1M1, AP2A1, AP2A2, AP2B1, AP2M1, AP3B1, APBB1IP, APEH, API5, APMAP, APOO, APPL1, APRT, AQR, ARCN1, ARF5, ARFGAP1, ARFGAP3, ARFGEF1, ARHGAP1, ARHGAP15, ARHGAP4, ARHGAP45, ARHGDIA, ARHGDIB, ARHGEF1, ARHGEF2, ARHGEF6, ARID1A, ARID2, ARL3, ARL6IP4, ARPC1A, ARPC1B, ARPC2, ARPC3, ARPC4, ARPC4-TTLL3, ARPC5, ARPC5L, ASF1B, ATAD2, ATAD3A, ATG4B, ATIC, ATL3, ATP1A1, ATP1B3, ATP2A3, ATP2B4, ATP5F1A, ATP5F1B, ATP5F1C, ATP5MG, ATP5MK, ATP5PD, ATP5PF, ATP5PO, ATP6V1A, ATP6V1B2, ATP6V1D, ATP6V1E1, ATP6V1H, ATXN10, ATXN2L, BAG2, BAG5, BAG6, BAZ1B, BBS9, BCAS2, BCL11B, BDH2, BIN1, BIN2, BLMH, BOLA2, BOP1, BPNT1, BRD4, BSG, BTF3, BUB3, BUD31, BYSL, BZW1, C11orf58, C1QBP, C9orf78, CACYBP, CAD, CALM1, CALM2, CALR, CAND1, CANX, CAPG, CAPN1, CAPRIN1, CAPZA1, CAPZB, CARMIL2, CARS1, CASP3, CBFB, CBL, CBX3, CBX5, CCAR1, CCAR2, CCDC124, CCDC47, CCDC6, CCDC86, CCS, CCT2, CCT3, CCT4, CCT5, CCT6A, CCT7, CCT8, CD2AP, CD38, CD3E, CD44, CD47, CD5, CD81, CDC123, CDC37, CDC5L, CDC73, CDK1, CDK11A, CDK11B, CDK2, CDK5, CDK5RAP3, CDK6, CDKN2AIP, CDO1, CDV3, CELF2, CFAP20, CFL1, CHCHD3, CHD1, CHD4, CHERP, CHMP4A, CHMP5, CHORDC1, CIAPIN1, CIRBP, CISD2, CKAP5, CLASP1, CLASP2, CLIC1, CLINT1, CLNS1A, CLPX, CLTA, CLTC, CLUH, CMPK2, CNBP, CNDP2, CNN2, CNOT1, CNOT2, COASY, COPA, COPB1, COPB2, COPE, COPG1, COPS2, COPS3, COPS4, COPS5, COPS6, COPS8, COQ6, CORO1A, CORO1C, CORO7, CORO7-PAM16, COX4I1, COX6B1, COX7A2, COXFA4, CPNE1, CPNE3, CPOX, CPSF1, CPSF6, CPT1A, CRKL, CRLF3, CRNKL1, CRYZ, CS, CSDE1, CSE1L, CSK, CSNK1A1, CSNK2A1, CSNK2A2, CSNK2A3, CSNK2B, CSRP1, CSTB, CSTF1, CSTF2, CSTF2T, CSTF3, CTBP1, CTCF, CTPS1, CTR9, CTSA, CTSC, CTSD, CUL3, CUL4A, CUL5, CWC27, CYB5R3, CYC1, CYFIP2, CYRIB, DAP3, DARS1, DBI, DBNL, DCK, DCP1A, DCPS, DCTN1, DCTN2, DCTPP1, DCXR, DDAH2, DDI2, DDOST, DDT, DDTL, DDX1, DDX17, DDX18, DDX21, DDX23, DDX27, DDX39B, DDX3X, DDX3Y, DDX42, DDX46, DDX47, DDX5, DDX52, DDX6, DECR1, DEF6, DFFA, DGKA, DHFR, DHPS, DHX15, DHX30, DHX36, DHX38, DHX9, DIAPH1, DIDO1, DIMT1, DIS3, DISC1, DKC1, DLAT, DLD, DLST, DNAAF5, DNAJA1, DNAJA3, DNAJB1, DNAJB11, DNAJC9, DNASE2, DNM1L, DNM2, DNMT1, DNPEP, DOCK2, DOCK8, DOHH, DPF2, DPP3, DPYSL2, DRG1, DSTN, DTX3L, DUS3L, DUT, DYNC1H1, DYNC1LI1, DYNLL1, DYNLRB1, DYNLRB2, ECH1, ECHDC1, ECHS1, ECI2, EDC4, EEA1, EEF1A1, EEF1B2, EEF1D, EEF1G, EEF2, EFHD2, EFTUD2, EHD1, EIF1, EIF1AD, EIF1B, EIF2A, EIF2B2, EIF2B4, EIF2S1, EIF2S2, EIF2S3, EIF2S3B, EIF3A, EIF3B, EIF3C, EIF3CL, EIF3D, EIF3F, EIF3G, EIF3I, EIF3J, EIF3K, EIF3L, EIF3M, EIF4A1, EIF4B, EIF4E, EIF4G1, EIF4G2, EIF4H, EIF5, EIF5A, EIF5A2, EIF5AL1, EIF5B, EIF6, ELAC2, ELAVL1, ELF1, ELMO1, ELOB, ELOC, EML4, ENO1, ENO2, ENOPH1, EPB41L2, EPRS1, ERAP1, ERAP2, ERGIC1, ERH, ERLIN1, ERO1A, ERP29, ERP44, ESD, ESYT1, ESYT2, ETF1, ETFA, ETFB, ETHE1, EVL, EWSR1, EXOC1, EXOC2, EXOC3, EXOSC10, EXOSC7, EXOSC9, EZR, F5, FABP5, FADS2, FAF1, FAF2, FAM120A, FAM162A, FARSA, FARSB, FASN, FASTKD4, FAU, FBL, FBLL1, FDFT1, FDPS, FEN1, FERMT3, FH, FIP1L1, FKBP15, FKBP1A, FKBP2, FKBP3, FKBP4, FKBP5, FKBP8, FLII, FLNA, FLNB, FMNL1, FMR1, FNBP1, FTSJ3, FUBP1, FUBP3, FUS, FXR1, FYB1, G3BP1, G3BP2, G6PD, GABPA, GALK1, GALM, GALNT2, GANAB, GAPDH, GAPVD1, GART, GATAD2A, GATAD2B, GCLM, GCN1, GDI1, GDI2, GEMIN5, GET3, GFM1, GFPT1, GGCT, GIGYF2, GIMAP1, GIMAP1-GIMAP5, GIMAP7, GIT1, GIT2, GLG1, GLO1, GLOD4, GLRX, GLRX3, GLRX5, GLS, GLUD1, GLUD2, GLYR1, GMDS, GMFG, GMIP, GMPPB, GMPR2, GMPS, GNA15, GNAI2, GNAQ, GNAS, GNB1, GNB2, GNL1, GNPDA1, GNPNAT1, GORASP2, GOT1, GOT2, GPHN, GPI, GPKOW, GPX1, GPX4, GRAP2, GRB2, GRHPR, GRK2, GRSF1, GRWD1, GSK3B, GSPT1, GSR, GSS, GSTK1, GSTO1, GSTP1, GTF2B, GTF2F1, GTF2F2, GTF2I, GTPBP1, GTPBP4, GTSF1, GUK1, GZMM, H1-10, H2AC11, H2AC12, H2AC14, H2AC18, H2AC20, H2AC7, H2AJ, H2BC1, H2BC11, H2BC12, H2BC12L, H2BC13, H2BC14, H2BC15, H2BC17, H2BC18, H2BC21, H2BC26, H2BC3, H2BC5, H2BC9, H3-3A, H3-3B, H3-4, H3-5, H3-7, H3C1, H3C15, H4C1, HADH, HADHA, HADHB, HARS1, HBS1L, HCFC1, HCLS1, HDAC1, HDAC2, HDGF, HDGFL2, HDLBP, HEATR3, HELLS, HEXB, HIBCH, HK1, HLA-A, HLA-B, HMGA1, HMGB1, HMGCS1, HMGN5, HNRNPAB, HNRNPC, HNRNPCL1, HNRNPCL2, HNRNPCL3, HNRNPCL4, HNRNPD, HNRNPF, HNRNPH1, HNRNPH2, HNRNPH3, HNRNPK, HNRNPL, HNRNPLL, HNRNPM, HNRNPR, HNRNPU, HNRNPUL1, HNRNPUL2, HOMER1, HOOK3, HP1BP3, HPGD, HPRT1, HSD17B10, HSD17B4, HSDL2, HSP90AA1, HSP90AB1, HSP90B1, HSPA1A, HSPA1B, HSPA4, HSPA5, HSPA8, HSPA9, HSPBP1, HSPD1, HSPE1, HSPH1, HTATSF1, HUWE1, HYOU1, IARS1, IARS2, ICAM3, IDE, IDH2, IDH3A, IDH3B, IDH3G, IDI1, IFI16, IGF2R, IKZF1, IL16, ILF2, ILF3, IMMT, IMPA1, IMPDH2, INPP5D, IPO4, IPO5, IPO9, IQGAP1, IQGAP2, IRF2BP2, IRGQ, ISG15, ISOC1, ITGB2, ITM2A, ITPA, IWS1, JPT1, KARS1, KDM1A, KDM3B, KHSRP, KIF11, KIF15, KIF22, KIF2A, KIF5B, KIFC1, KIR3DL1, KIR3DL2, KLC1, KLC2, KPNA3, KPNA5, KPNA6, KPNB1, KRI1, KTN1, KYAT3, LANCL1, LAP3, LARP1, LARP4, LARP4B, LARP7, LARS1, LARS2, LASP1, LBR, LCK, LCP1, LCP2, LDHA, LDHB, LEF1, LETM1, LGALS1, LGALS3BP, LIG1, LIG3, LIME1, LIMS1, LMAN1, LMNB1, LMNB2, LNPEP, LONP1, LPXN, LRBA, LRCH4, LRPPRC, LRRC40, LRRC47, LRRC59, LRRFIP1, LRRFIP2, LSM12, LSM2, LSM3, LSM6, LSP1, LSS, LTA4H, LUC7L, LUC7L2, LUC7L3, LYAR, LYPLA1, LYRM7, M6PR, MACF1, MACROH2A1, MAGED2, MAGOH, MAGOHB, MANF, MAP1A, MAP2K1, MAP4, MAPK1, MAPK14, MAPRE1, MAPRE2, MAT2A, MAT2B, MATR3, MCCC2, MCM10, MCM2, MCM3, MCM4, MCM5, MCM6, MCM7, MCMBP, MCTS1, MDC1, MDH1, MDH2, ME2, MEMO1, METAP1, MGMT, MIEN1, MIF, MIX23, MKI67, MKKS, MLEC, MOB1A, MOGS, MOV10, MPP1, MRE11, MRPL1, MRPL40, MRPL46, MRPL49, MRPL53, MRPS22, MRPS27, MRPS31, MSH2, MSH6, MSN, MTA1, MTA2, MTCH2, MTDH, MTHFD1, MTHFD1L, MTHFD2, MTPN, MTREX, MYBBP1A, MYDGF, MYG1, MYH10, MYH9, MYL12A, MYL12B, MYL6, MYL9, MYO18A, MYO1G, MZB1, NAA10, NAA15, NAA50, NACA, NADK2, NAE1, NAGK, NAMPT, NAP1L1, NAP1L4, NAPA, NARS1, NASP, NAT10, NAXE, NBAS, NCAPD2, NCAPG, NCAPH, NCBP1, NCBP2, NCKAP1L, NCLN, NCOA5, NDRG1, NDUFA13, NDUFA5, NDUFB4, NDUFS1, NDUFS2, NDUFS3, NDUFV2, NECAP2, NEDD8, NEDD8-MDP1, NEK9, NELFE, NFATC2, NHERF1, NHP2, NIFK, NIT2, NKX2-5, NME1, NME1-NME2, NME2, NMI, NMT1, NNT, NOMO1, NONO, NOP2, NOP56, NOP58, NPEPPS, NPLOC4, NPM1, NRDC, NSF, NSFL1C, NSUN2, NT5C2, NUCB2, NUCLEOLIN, NUDC, NUDCD1, NUDT1, NUDT21, NUDT5, NUFIP2, NUMA1, NUP107, NUP133, NUP153, NUP155, NUP205, NUP210, NUP214, NUP35, NUP37, NUP43, NUP50, NUP54, NUP85, NUP88, NUP93, NUP98, NUTF2, NXF1, OGDH, OGT, OLA1, OPA1, OSBP, OSBPL8, OSTF1, OXCT1, P4HA1, P4HB, PA2G4, PABPC1, PABPC4, PABPN1, PACSIN2, PAFAH1B1, PAFAH1B3, PAG1, PAICS, PAK2, PALM2AKAP2, PAPOLA, PAPOLB, PAPSS1, PARK7, PARN, PARP1, PARVG, PAXX, PBDC1, PBRM1, PBXIP1, PCBP1, PCBP2, PCBP3, PCK2, PCM1, PCMT1, PCNA, PDAP1, PDCD11, PDCD4, PDCD5, PDCD6IP, PDCL3, PDE12, PDHA1, PDHB, PDIA3, PDIA4, PDIA6, PDS5A, PDS5B, PDXK, PEDS1-UBE2V1, PEPD, PFAS, PFDN2, PFDN4, PFDN5, PFDN6, PFKL, PFKP, PFN1, PGAM1, PGAM5, PGD, PGK1, PGLS, PGM1, PGM2, PGM2L1, PGRMC1, PGRMC2, PHB1, PHB2, PHF5A, PHF6, PHGDH, PIGS, PIH1D1, PIN1, PIP4K2A, PITHD1, PITPNB, PITRM1, PKM, PLAA, PLCG1, PLEC, PLIN3, PLPBP, PML, PMPCB, PNN, PNP, PNPT1, POGZ, POLA1, POLD1, POLDIP2, POLDIP3, POLR1C, POLR2A, POLR2B, POLR2E, POLR2M, PPA1, PPA2, PPAT, PPIA, PPIB, PPID, PPIE, PPIL1, PPM1B, PPM1G, PPP1CA, PPP1R12A, PPP1R14B, PPP1R7, PPP1R8, PPP2CA, PPP2CB, PPP2R1A, PPP2R1B, PPP2R2A, PPP2R5D, PPP2R5E, PPP3CA, PPP4R3A, PPP5C, PPP6R1, PPT1, PQBP1, PRAF2, PRCC, PRDX1, PRDX2, PRDX3, PRDX4, PRDX5, PRDX6, PREP, PRKAA1, PRKAR1A, PRKCB, PRKCQ, PRKCSH, PRKDC, PRMT1, PRMT5, PRP4K, PRPF19, PRPF3, PRPF31, PRPF38A, PRPF4, PRPF40A, PRPF6, PRPF8, PRPS1, PRRC1, PSIP1, PSMA1, PSMA2, PSMA3, PSMA4, PSMA5, PSMA6, PSMA7, PSMB1, PSMB10, PSMB2, PSMB3, PSMB4, PSMB5, PSMB6, PSMB8, PSMB9, PSMC1, PSMC2, PSMC3, PSMC4, PSMC5, PSMC6, PSMD1, PSMD10, PSMD11, PSMD12, PSMD13, PSMD14, PSMD2, PSMD3, PSMD4, PSMD5, PSMD6, PSMD7, PSMD9, PSME1, PSME3, PSMF1, PSMG1, PSPC1, PTBP1, PTGES3, PTGES3L-AARSD1, PTK7, PTPA, PTPN1, PTPN11, PTPN6, PTPN7, PTPRC, PTPRCAP, PUF60, PUS1, PWP2, PYGB, PYM1, QDPR, QKI, QRICH1, RAB11A, RAB11B, RAB14, RAB18, RAB1B, RAB21, RAB2A, RAB5A, RAB5C, RAB6A, RAB7A, RAB8A, RABEP1, RAC1, RAC3, RACK1, RAD21, RAD50, RAE1, RALY, RAN, RANBP1, RANBP2, RANBP9, RANGAP1, RAP1B, RAP1GDS1, RARS1, RASAL3, RAVER1, RB1, RBBP4, RBBP7, RBM10, RBM12, RBM14, RBM15, RBM17, RBM25, RBM26, RBM39, RBM4, RBMX, RBMXL1, RCC1, RCC2, RCN1, RCN2, RCOR1, RECQL, RELA, RFC1, RFC2, RFC3, RFC4, RFC5, RFTN1, RHOA, RHOC, RHOG, RHOH, RIC8A, RIF1, RNASEH2A, RNASEH2B, RNASEH2C, RNF114, RNF20, RNF213, RNF40, RNH1, RNMT, RNPEP, RNPS1, RO60, RPA1, RPAP3, RPIA, RPL10, RPL10A, RPL11, RPL12, RPL13, RPL18, RPL18A, RPL19, RPL21, RPL22, RPL23, RPL23A, RPL24, RPL26, RPL26L1, RPL27, RPL27A, RPL28, RPL3, RPL30, RPL31, RPL34, RPL35, RPL4, RPL7, RPL7A, RPL9, RPLP0, RPN1, RPRD1A, RPRD1B, RPRD2, RPS10, RPS12, RPS13, RPS14, RPS15A, RPS16, RPS17, RPS18, RPS19, RPS2, RPS21, RPS23, RPS24, RPS25, RPS26, RPS27, RPS27A, RPS27L, RPS28, RPS4X, RPS5, RPS6, RPS8, RPSA, RPSA2, RRM1, RRM2, RRP15, RRP1B, RSL1D1, RSRC2, RSU1, RTCB, RTF1, RUNX1, RUVBL1, RUVBL2, S100A4, SAAL1, SACM1L, SAFB, SAFB2, SAMD1, SAP30BP, SAR1A, SARNP, SART1, SART3, SASH3, SATB1, SCAMP2, SCAMP3, SCCPDH, SCFD1, SCLY, SCP2, SDCBP, SDF2L1, SDHA, SEC13, SEC16A, SEC22B, SEC23A, SEC23IP, SEC24C, SEC31A, SEC63, SEH1L, SEMA4D, SEPHS1, SERBP1, SERPINB1, SETD3, SF1, SF3A1, SF3A2, SF3A3, SF3B1, SF3B2, SF3B3, SF3B6, SFPQ, SFXN1, SH3BGRL3, SH3BP1, SH3GL1, SH3GLB1, SH3GLB2, SH3KBP1, SHMT1, SHMT2, SIN3A, SIT1, SLC25A1, SLC25A10, SLC25A11, SLC25A12, SLC25A5, SLC25A6, SLC2A1, SLC3A2, SLC75A1, SLIRP, SLX9, SMAD2, SMAD3, SMAP2, SMARCA4, SMARCA5, SMARCC1, SMARCC2, SMARCD2, SMARCE1, SMC1A, SMC2, SMC3, SMC4, SMCHD1, SMIM24, SMNDC1, SNAP23, SND1, SNRNP200, SNRNP70, SNRPA1, SNRPB, SNRPC, SNRPD1, SNRPD3, SNRPG, SNRPN, SNU13, SNW1, SNX1, SNX2, SNX3, SNX5, SOD1, SORD, SPC24, SPTAN1, SPTBN1, SQOR, SRM, SRP14, SRP68, SRP72, SRP9, SRPK1, SRPK2, SRPRA, SRRM2, SRRT, SRSF1, SRSF11, SRSF2, SRSF4, SRSF6, SRSF7, SRSF9, SSB, SSR3, SSR4, SSRP1, ST13, STAG2, STAMBP, STAT1, STAT3, STAT5A, STAT5B, STAU1, STAU2, STIM1, STIP1, STK26, STK4, STMN1, STOML2, STRAP, STRBP, STRN, STT3A, STT3B, STX8, SUB1, SUCLA2, SUCLG1, SUCLG2, SUN2, SUPT16H, SUPT5H, SUPT6H, SURF4, SUZ12, SYMPK, SYNCRIP, SYNE1, SYPL1, SYTL2, TAF15, TAGLN2, TALDO1, TAOK3, TAP1, TARDBP, TARS1, TBC1D10C, TBC1D15, TBCA, TBCB, TBCD, TBL1XR1, TBL2, TBL3, TCEA1, TCERG1, TCF7, TCOF1, TCP1, TELO2, TERF2IP, TFAM, TFCP2, TFG, TFRC, THOC2, THOC6, THOP1, THYN1, TIAL1, TIMCC, TIMM13, TIMM44, TIMM50, TIPRL, TKT, TLN1, TMA16, TMED10, TMED4, TMED7, TMED7-TICAM2, TMED8, TMED9, TMEM109, TMOD3, TMPO, TNPO1, TOMM34, TOMM40, TOMM70, TOP1, TOP2A, TOP2B, TOR1A, TOR1AIP1, TP53BP1, TP53RK, TPD52L2, TPI1, TPM3, TPM4, TPP2, TPR, TPT1, TRAP1, TRAT1, TRIM24, TRIM25, TRIM28, TRIM33, TRIP12, TRIP13, TRMT112, TRMT1L, TRMT6, TSG101, TSLIG3B, TSN, TSNAX, TSR1, TTC4, TTI1, TTLL12, TUBA1B, TUBA4A, TUBB, TUBB3, TUBB4B, TUBB8, TUBG1, TUBG2, TUFM, TWF2, TXLNA, TXN, TXNDC17, TXNDC5, TXNL1, TYMS, U2AF2, U2SURP, UBA1, UBA2, UBA3, UBA52, UBA6, UBAP2, UBAP2L, UBB, UBC, UBE2D2, UBE2D3, UBE2E2, UBE2E3, UBE2I, UBE2K, UBE2L6, UBE2M, UBE2N, UBE2O, UBE2V1, UBE3A, UBL4A, UBQLN1, UBR4, UBTF, UBXN4, UCHL3, UCHL5, UCK2, UFL1, UFM1, UGGT1, UGP2, UHRF1, UMPS, UNC13D, UNC45A, UPF1, UQCR10, UQCRC1, UQCRC2, UROD, USP10, USP11, USP14, USP24, USP5, USP7, USP9X, UTRN, VAMP2, VAMP3, VAMP8, VAPA, VARS1, VASP, VAT1, VAV1, VBP1, VCP, VDAC1, VDAC2, VIM, VPS13C, VPS26A, VPS28, VPS4B, VRK1, VTA1, WAPL, WARS1, WAS, WASF2, WBP11, WDR1, WDR12, WDR36, WDR5, WDR82, WIPF1, WNK1, XPO1, XPO5, XPOT, XRCC5, XRCC6, XRN2, YARS1, YBX3, YLPM1, YME1L1, YTHDF2, YWHAB, YWHAE, YWHAZ, ZAP70, ZC3H4, ZC3HAV1, ZFR, ZMPSTE24, ZNF207, ZNF326, ZNF512, ZNF638, ZNF90, ZRANB2, ZW10
